Gene lists read by software from the paper's tables and supplementary files (Rummagene). Names were converted to human gene symbols, whatever the organism studied; row order is not kept.

Genes (6): FRMD3 FABP2 ENPP1 CNDP1 SLC2A1 ACE
Column: 13098_2024_Article_1473.nxml-Table_2-Candidate_gene

Genes (10): MYH9 UMOD PLCB4 ENPP7 GABRR1 GNG7 APOL1 PRKAG2 FTO ELMO1
Column: 13098_2024_Article_1473.nxml-Table_3-Gene

Paper: PMC11457557
